Paper: PMC10587864
Source: Rummagene, which extracts columns of genes from supplementary tables. Genes are given as human symbols even where the study used another organism, and not in the table's order.

Column: cn3c00246_si_002.xlsx-Table_S3-Unnamed_3; cn3c00246_si_002.xlsx-Table_S4-Unnamed_3
Caption: cn3c00246_si_002.xlsx
Genes (274): AARS1, ACIN1, ACOT7, ACSL6, ACTR3, ADNP, ALDH5A1, ANAPC7, ANKLE2, ANXA5, ANXA7, AP1B1, AP2B1, AP2S1, ARF4, ARF6, ARGLU1, ARL8A, ARPC2, ATAD2, ATP1B1, ATP6V1A, BCAN, BCAS2, BCLAF1, BEND3, BLVRB, BUD13, CAMK2B, CAMK2G, CAMKV, CBR1, CBX5, CCT4, CCT5, CCT8, CD276, CD44, CHAMP1, CHD4, CHMP2B, CHPF, CLTC, CLU, CNP, CNTN1, CRYAB, CWC15, DBI, DDX17, DDX23, DDX27, DEK, DHFR, DHX8, DIPK2A, DNAJC6, DPF2, DPY19L3, DPYSL3, DYNC1H1, EDIL3, EED, EEF1A2, EFTUD2, EHD1, ENO1, ENO2, ENOPH1, ERH, ESYT1, EXOC2, FANCI, FARSA, FARSB, FDFT1, FKBP5, FKBP7, GATM, GFAP, GFRA1, GGH, GINS4, GMDS, GOLGA3, GPM6A, GPM6B, GPX8, GSN, GUK1, GXYLT1, GYG1, HELLS, HEXB, HGS, HK1, HMGB2, HMGB3, HNRNPDL, HOMER1, HSPB1, HTRA1, IDH3G, IGF2BP1, IGF2BP3, ILF2, ILF3, ISLR2, ITGA5, ITGB1, KAT7, KCTD12, KDM5B, KIF22, L1TD1, LBR, LEMD3, LMNB1, LMNB2, LRP1, LRRC4B, MAOA, MAPRE3, MARK3, MCM3, MCM4, MCM5, MEAF6, MIF, MKI67, MOXD1, MRPS11, MRPS33, MSH6, MSI1, MSMO1, MTMR10, MYO5A, MYO9B, NAPA, NASP, NCDN, NEFL, NEGR1, NGDN, NIPBL, NMNAT1, NONO, NOP14, NOP16, NOP2, NOP9, NRAP, NSF, NSMCE3, NTF4, NTM, NUDCD2, NUP133, NUP205, NUP210, OPCML, PACS1, PAK1IP1, PDCD11, PDXK, PEA15, PFKP, PFN2, PGAM1, PGK1, PGRMC1, PHIP, PI15, PLEC, PLP1, PNN, POGLUT2, POLR2K, PPFIA3, PPP3R1, PRIM1, PRKAR2B, PRKCB, PRP4K, PRPF19, PSIP1, PSMD12, PTMA, PUM3, PURA, RAB10, RAB18, RAB35, RAB3D, RAB6A, RAB7A, RACGAP1, RBM17, RBM22, RBM28, RBM3, RBM5, RCN2, REEP1, RMDN3, RPA1, RPL23A, RRS1, RSF1, SAFB, SAP30, SDCBP, SF3A1, SF3A2, SF3B1, SF3B2, SF3B3, SF3B4, SFPQ, SH3GL2, SIAE, SIN3A, SLC1A3, SLC25A4, SLC2A1, SLIT1, SMARCA5, SMARCD1, SMC1A, SNRNP200, SNRPA1, SNRPD2, SNW1, SPOCK1, SPTBN1, SRP14, SRSF10, SRSF6, SRSF7, SRSF9, SSRP1, STAG2, STT3B, SUPT16H, SUV39H2, SV2A, SYN1, SYN2, SYN3, SYT1, THOC2, TMA16, TMEM209, TMPO, TNC, TOP2A, TPBG, TRA2B, TRAPPC6B, TUBB2A, TUBB4A, TYMS, UBE2C, UBR4, UCHL1, VCPIP1, WDHD1, WDR33, YWHAH, ZMYM3, ZMYM4, ZNF24, ZNF280C
